Gene lists read by software from the paper's tables and supplementary files (Rummagene). Names were converted to human gene symbols, whatever the organism studied; row order is not kept.

Genes (15): CTBP1, GSE1, HDAC1, HDAC2, HMG20B, HSP90AA1, HSP90AB1, KDM1A, PHF21A, RCOR1, RCOR2, RCOR3, SVIL, ZMYM2, ZNF516
Column: v1.xml-Table_1-Unnamed_0

Paper: PMC4369399
